Source: Rummagene, which extracts columns of genes from supplementary tables. Genes are given as human symbols even where the study used another organism, and not in the table's order.

Genes (9): ADORA1, GRIK2, GRIK3, GRIK4, GRIK5, GRIN2A, GRIN2B, GRIN2D, SLC17A7
Column: mv-v19-1538.nxml--Decreased_expression_at_12_weeks_of_diabetes
Caption: and transport, and genes that have protective effects on the retinal vasculature and neurons (**Table 1**)  Summary of gene expression changesGRIN1VGLUT2LDHBGAPDHGRIA4GRIK1Increased expression at 12 weeks of diabetesIGFBP2Increased with diabetesEPOSLC1A3SNCG

Genes (10): EPO, GAPDH, GRIA4, GRIK1, GRIN1, IGFBP2, LDHB, SLC17A6, SLC1A3, SNCG
Column: mv-v19-1538.nxml--Interaction_between_time_point_and_diabetes_Increase_at_4_weeks_followed_by_decrease_at_12_weeks

Paper: PMC3716414
